Paper: PMC7512562
Gene lists read by software from the paper's tables and supplementary files (Rummagene). Names were converted to human gene symbols, whatever the organism studied; row order is not kept.

Column: entropy-20-00963.nxml--Dataset
Caption: of Eclipse were examined. The details of these subsystems and repositories are given in **Table 1**  Software Projects and Subsystems studiedD1D4D6D9D12
Genes (5): ACKR2, DIO2, DIO3, UBA7, USE1
